Paper: PMC9943798
Source: Rummagene, which extracts columns of genes from supplementary tables. Genes are given as human symbols even where the study used another organism, and not in the table's order.

Column: NIHMS1825305-supplement-supinfo.docx-1-Antibody
Genes (12): BCL11B, CRKL, GAPDH, GFAP, NEK6, POU5F1, SNRK, SV2A, TBR1, TCEAL1, TP53, TP53BP1
